Source: Rummagene, which extracts columns of genes from supplementary tables. Genes are given as human symbols even where the study used another organism, and not in the table's order.

Genes (90): AJUBA, HIF1A, MYH9, VASN, ENO1, PIK3C2A, VEGFD, LIPE, SLC29A1, RORA, ARNT, PPARA, REST, ENG, SRF, MCAM, TGFBR3, KAT6A, HBB, PRKAA1, EPAS1, HFE, SPINT1, VEGFB, SFTPD, SEC24B, ADGRL4, CYP17A1, EGLN2, HIF3A, HBG2, CIAO3, MYO5B, ACAA2, ALDOA, TBX5, MYLK, TXNRD2, VEGFA, SIRT2, PAFAH1B3, EPHA1, SIRT1, THRB, CCL2, PINK1, ARG2, TMPRSS6, MT-CO1, RYR2, VHL, ADGRG6, PGF, PRCP, ANKH, ADAM17, WNT7B, ZNF532, LDHA, ANGPTL3, EGLN3, CYSLTR2, NOS3, ADAMTS9, PRXL2A, ANGPT1, EDNRA, HLA-DPB1, PKLR, ADAM9, BHLHE41, ANGPTL4, NOS2, SENP1, SIRT7, UBE2D1, STRA6, COL4A4, VAV3, CIC, EDNRB, BRINP3, EGLN1, ATP12A, ADORA2A, SOD2, ANP32D, PLPP3, HMOX2, EPO
Column: fgene-11-00743.nxml--Gene_name
Caption: gene names, protein names, and functions mentioned in this review can be found in **Table 2**  Genes and associated protein names and functionsHIF-1αHIF-2αHIF-3αHIF-1β / ARNTPHD1PHD2PHD3VHLEPOVEGFALDOAENO1LDHA; LDH5RESTPPARα; NR1C1HBBHBG2HFEPKLRCYP17A1HMOX2HLA-DQB1HLA-DPB1ANKHZNF532COL4A4EDNRAPRKAA1VEGFBELTD1BRINP3NOS2TBX5SENP1ANP32DPRXL2A; PAMM; FAM213ASFTPDGPR126; Adgrg6THRBEDNRBBHLHE41VAV3RORA; RORα; NR1F1CICLIPEPAFAH1B3SIRT7RYR2ANGPT1Angptl4ADAM17; TACEARG2FIGF; VEGF-DPGFTMPRSS6ADORA2ACCL2ENGPIK3C2AATP12ANOS3ANGPTL3PRCPSEC24BEPHA1MCAM; MUC18; CD146KAT6AMYH9CYSLTR2MYLKSPINT1LPP3; PLPP3; PAP-2b; PPAP2BSTRA6ENT1MYO5BJUB; AJUBATGFBR3VASNACAA2PINK1SIRT1SIRT2SOD2NARFL; CIAO3COX-1; PTGSADAM9ADAMTS9UBE2D1SRFTXNRD2WNT7B

Genes (74): CIC, SENP1, EGLN2, VEGFA, SFTPD, SOD2, MYLK, COL4A4, ARG2, EDNRB, EGLN1, NOS3, ADGRL4, LIPE, EPO, PINK1, SRF, ACAA2, PKLR, EGLN3, VHL, ATP12A, VEGFB, ADORA2A, TGFBR3, VAV3, HLA-DPB1, CYSLTR2, EDNRA, RYR2, SIRT2, ADAM9, ADAMTS9, HBB, HMOX2, ANGPT1, MYH9, BHLHE41, ANKH, HBG2, BRINP3, SEC24B, TXNRD2, TBX5, TMPRSS6, ALDOA, PRCP, SPINT1, ANGPTL3, MYO5B, PAFAH1B3, NOS2, THRB, SIRT7, ZNF532, VASN, CCL2, UBE2D1, REST, STRA6, CYP17A1, KAT6A, ENG, HLA-DQB1, EPHA1, PGF, SLC29A1, PIK3C2A, HFE, WNT7B, ANP32D, PRKAA1, ENO1, SIRT1
Column: fgene-11-00743.nxml--Protein_abbreviation

Genes (25): EPAS1, PAPSS2, SOD2, ARG2, EDNRB, PKLR, RYR2, HIF1A, CYP2E1, NOS1, ADAM17, PPARG, PRKAA1, CCL2, TGFB1, HFE, PPARA, MTOR, LEP, BHLHE41, ACACB, EGLN1, EDNRA, MMP2, CYP17A1
Column: Table_1.DOCX-0-Candidate_gene_region
Caption: reported most frequently as a candidate gene for high-altitude adaptation in other high-altitude species (**Supplementary Table S1**)  Click here for additional data file

Paper: PMC7387696
